Paper: PMC9345170
Source: Rummagene, which extracts columns of genes from supplementary tables. Genes are given as human symbols even where the study used another organism, and not in the table's order.

Column: fnbeh-16-841450.nxml--Upstream_Regulator
Caption: samples using the bead-beating method described by Odamaki et al. (2016). The 16S rRNA V**3**  The functional enrichment analysis of the genes affected by single housing (SH) condition in the liverTNFestrogen receptorPRLIFNGNR0B2 (SHP)PARPBPMLXIPL (ChREBP)NFE2L2 (nrf2)SPARCRICTORPSEN2ARNTLTET2SRSF2FABP2 (IFABP)PSEN1IRS1CAV1
Genes (13): BMAL1, CAV1, IFNG, IRS1, PARPBP, PRL, PSEN1, PSEN2, RICTOR, SPARC, SRSF2, TET2, TNF
